Paper: PMC7203965
Source: Rummagene, which extracts columns of genes from supplementary tables. Genes are given as human symbols even where the study used another organism, and not in the table's order.

Column: Data_Sheet_1.docx-0-gene; Data_Sheet_1.docx-1-Reported_gene; Data_Sheet_1.docx-3-Reported_gene; fendo-11-00274.nxml--Reported_gene
Caption: The allele frequencies of 15 SNPs are shown in **Supplementary Table 1**  Click here for additional data file
Genes (10): YAP1 HMGA2 DENND1A TOX3 AOPEP THADA LHCGR FSHR INSR RAB5B
